Paper: PMC4197055
Gene lists read by software from the paper's tables and supplementary files (Rummagene). Names were converted to human gene symbols, whatever the organism studied; row order is not kept.

Column: v1.xml-Table_1-Unnamed_0
Genes (12): PGR, AKR1C4, COMT, HSD17B1, ESR2, CYP1B1, ESR1, CYP19A1, SHBG, SRD5A2, AR, CYP17A1
